Source: Rummagene, which extracts columns of genes from supplementary tables. Genes are given as human symbols even where the study used another organism, and not in the table's order.

Genes (87): DTNB RPN1 CYLD PHC1 PPP1R12A IL32 NOTCH3 LTB ARL8B SP1 SLC2A3 ZMYM3 CDKN1A PAWR JARID2 PLA2G1B MSRA KLF9 HOXB4 PGS1 PXN ACAP1 HMGB1 VIM IL2RG CNIH1 KANK1 DPYSL4 HOOK2 KDM5B CD83 CITED4 RAD51C RPS6KA1 BMP7 HNRNPH1 PIM1 CSNK2A1 FOS DLGAP1 RYBP TGIF1 NANOG TRPM3 ARF6 MYCL SMARCAD1 KLF2 DMRT1 TMSB10 TPT1 DNMT3A TXNIP NRP2 TSC22D3 UBE2V1 S1PR3 MFSD2A MKRN1 SNAI1 JUNB PNRC1 ATG5 KLF4 DNAJC19 JUND TCEA2 AP5M1 CD37 BNIP3 SIGIRR TEX14 SF1 SOCS3 DENND2A RRP1B RAD23B FOXJ2 TBC1D10C AP1M1 PRDM1 RABIF PYCR2 NXNL2 CCND2 BHLHE40 ATG4C
Column: elife-104856-supp1.docx-1-Gene

Paper: PMC12370253
